Gene lists read by software from the paper's tables and supplementary files (Rummagene). Names were converted to human gene symbols, whatever the organism studied; row order is not kept.

Genes (11): ERBB2 EGFR TACSTD2 CD70 TNFRSF8 CD74 CEACAM5 CD276 ERBB3 GPR20 CD22
Column: 13045_2022_Article_1397.nxml--Antibody_target
Caption: Topoisomerase **1**  Landscape of topoisomerase 1 inhibitors antibody–drug conjugatesHER2HER3TROP2B7-H3GPR20CEACAM5HLA-DRCD22CD20CD74IL-7REpCamCollagen-4n.dFraCD70CD30LeYEGFREGFR or Fra

Paper: PMC9847035
